Source: Rummagene, which extracts columns of genes from supplementary tables. Genes are given as human symbols even where the study used another organism, and not in the table's order.

Genes (8): CAT, GSTM1, GSTP1, GSTT1, HMOX1, PRX, SOD1, SOD2
Column: antioxidants-14-00544.nxml-Table_1-Gene

Paper: PMC12108522
